Paper: PMC12114004
Gene lists read by software from the paper's tables and supplementary files (Rummagene). Names were converted to human gene symbols, whatever the organism studied; row order is not kept.

Column: medi-104-e42288.nxml-Table_1-Gene_symbol
Genes (17): ADK ADPRM AK7 DNPH1 GUCY2D NT5C1A NUDT18 NUDT5 PAICS PDE6B PDE6C POLR2B POLR2C POLR2F POLR3GL RRM2B URAD

Column: medi-104-e42288-s002.xlsx-Table_S1-Table_S1_Purine_metabolism-related_genes_obtained_from_the_MSigDB
Genes (159): ADA ADCY1 ADCY10 ADCY2 ADCY3 ADCY4 ADCY5 ADCY6 ADCY7 ADCY8 ADCY9 ADK ADPRM ADSL ADSS1 ADSS2 AK1 AK2 AK4 AK5 AK7 ALLC AMPD1 AMPD2 AMPD3 APRT ATIC CANT1 DCK DGUOK ENPP1 ENPP3 ENTPD1 ENTPD2 ENTPD3 ENTPD4 ENTPD5 ENTPD6 ENTPD8 FHIT GART GDA GMPR GMPR2 GMPS GUCY1A1 GUCY1A2 GUCY1B1 GUCY2C GUCY2D GUCY2F GUK1 HPRT1 IMPDH1 IMPDH2 ITPA NME1 NME1-NME2 NME2 NME3 NME4 NME5 NME6 NME7 NPR1 NPR2 NT5C NT5C1A NT5C1B NT5C2 NT5C3A NT5E NT5M NUDT2 NUDT5 NUDT9 PAICS PAPSS1 PAPSS2 PDE10A PDE11A PDE1A PDE1B PDE1C PDE2A PDE3A PDE3B PDE4A PDE4B PDE4C PDE4D PDE5A PDE6A PDE6B PDE6C PDE6D PDE6G PDE6H PDE7A PDE7B PDE8A PDE8B PDE9A PFAS PKLR PKM PNP PNPT1 POLA1 POLA2 POLD1 POLD2 POLD3 POLD4 POLE POLE2 POLE3 POLE4 POLR1A POLR1B POLR1C POLR1D POLR1E POLR1H POLR2A POLR2B POLR2C POLR2D POLR2E POLR2F POLR2G POLR2H POLR2I POLR2J POLR2J2 POLR2J3 POLR2K POLR2L POLR3A POLR3B POLR3C POLR3D POLR3F POLR3G POLR3GL POLR3H POLR3K PPAT PRIM1 PRIM2 PRPS1 PRPS1L1 PRPS2 PRUNE1 RRM1 RRM2 RRM2B URAD XDH

Column: medi-104-e42288-s002.xlsx-Table_S1-Unnamed_1
Genes (17): ADPRM DNPH1 GDA ITPA NT5C NT5C1A NT5C1B NT5C2 NT5E NUDT1 NUDT15 NUDT16 NUDT18 NUDT5 NUDT9 PNP XDH

Column: medi-104-e42288-s002.xlsx-Table_S1-Unnamed_2
Genes (11): ADSL ADSS1 ADSS2 ATIC GART GMPS IMPDH1 IMPDH2 PAICS PFAS PPAT

Column: medi-104-e42288-s002.xlsx-Table_S1-Unnamed_3
Genes (13): ADA ADK AMPD1 AMPD2 AMPD3 APRT DCK DGUOK GMPR GMPR2 HPRT1 MAPDA PNP

Column: medi-104-e42288-s002.xlsx-Table_S1-Unnamed_4
Genes (13): ADA ADSL ADSS2 AMPD1 APRT ATIC DGUOK HPRT1 IMPDH1 ITPA PNP PRPS1 XDH

Column: medi-104-e42288-s002.xlsx-Table_S2-Table_S2_Purine_metabolism-related_genes_correlated_with_the_prognosis_of_breast_cancer
Genes (46): ADCY4 ADK ADPRM AK7 DNPH1 FHIT GART GMPS GUCY2D GUK1 ITPA NME3 NME4 NME5 NT5C NT5C1A NT5C2 NUDT15 NUDT16 NUDT18 NUDT2 NUDT5 PAICS PDE6B PDE6C PNP PNPT1 POLA1 POLD4 POLR1A POLR2B POLR2C POLR2D POLR2F POLR2K POLR2L POLR3A POLR3B POLR3G POLR3GL PPAT PRIM1 RRM1 RRM2 RRM2B URAD
